Paper: PMC6974979
Gene lists read by software from the paper's tables and supplementary files (Rummagene). Names were converted to human gene symbols, whatever the organism studied; row order is not kept.

Column: 12864_2020_6480_MOESM6_ESM.xlsx-Table_S6-Unnamed_1
Caption: and most of them were involved in clathrin-dependent endocytosis (Fig. 4 and Additional file **6**)  Additional file 6 Table S5. DEGs involved in the pathway clathrin-dependent endocytosis. DEGs: differentially expressed genes
Genes (10): CHMP3, CHMP5, RAB8A, LDLRAP1, CHMP1A, HGS, HSPA1A, STAM, CHMP2A, ZFYVE9

Column: 12864_2020_6480_MOESM4_ESM.xlsx-Table_S4-Unnamed_2
Caption: A total of 2**4**  Additional file 4 Table S3. Swiss-Prot annotation of pressure-sensitive DEGs. DEGs: differentially expressed genes
Genes (31): CREBRF, LRP1, SLC22A8, WDFY2, NCOA4, CASP8, SDCBP, PTPN23, ANKLE1, ST6GALNAC4, PCF11, ETS2, HENMT1, TJP1, SERINC1, MVP, AP2M1, SRSF12, JUN, BRI3, NEURL1, MAPKAPK2, PNPLA8, GRIA3, EEF2K, GRIK2, ZFC3H1, FARP1, RNF14, HINT2, XRRA1

Column: 12864_2020_6480_MOESM3_ESM.xlsx-Table_S3-Unnamed_2
Caption: The expression patterns of **3**  Additional file 3 Table S2. Swiss-Prot annotation of linearly related DEGs. DEGs: differentially expressed genes
Genes (9): AGL, PLBD2, ZFYVE1, IRAK4, DNAJB4, NEURL1, STX12, TBC1D15, CEBPB
